Gene lists read by software from the paper's tables and supplementary files (Rummagene). Names were converted to human gene symbols, whatever the organism studied; row order is not kept.

Genes (36): ACTB, ACTG1, ANXA2, AQP3, AREG, BIRC3, CXCL1, ENO1, ESM1, FAM110C, FASN, FGFBP1, G0S2, HAS3, HBEGF, HMGCS1, HSP90AA1, HSPA8, IER3, IL1A, ITGB1, KRT19, LDLR, MALL, MMP1, MT2A, PLAU, PTGS2, S100A9, SERPINB1, SERPINB2, TFPI2, TNFAIP3, TUBB4B, TUBB6, TXNRD1
Column: mmc1.doc-1-Associated_Gene_Name

Genes (30): ACLY, ACSS2, ALDH1A3, BHLHE40, CXCL1, CYP1A1, EIF3CL, FASN, FGFBP1, FTL, HBEGF, HMGCR, HMGCS1, IL1B, IL1RN, INHBA, INSIG1, KRT19, KRT6B, MSMO1, NFKBIA, S100A8, S100A9, SERPINB2, SOD2, SQLE, TACSTD2, TFPI2, TNFAIP3, TXNRD1
Column: main.nxml--Associated_Gene_Name
Caption: The genes associated with the cholesterol metabolism are listed in **Table 3**  Cholesterol metabolism related genesACLYACSS2HMGCRHMGCS1MVDMSMO1FDFT1SQLELSSLDLRSCDFASNINSIG1

Genes (13): ACLY, ACSS2, FASN, FDFT1, HMGCR, HMGCS1, INSIG1, LDLR, LSS, MSMO1, MVD, SCD, SQLE
Column: main.nxml--Gene_Symbol
Caption: The genes associated with the cholesterol metabolism are listed in **Table 3**  Cholesterol metabolism related genesACLYACSS2HMGCRHMGCS1MVDMSMO1FDFT1SQLELSSLDLRSCDFASNINSIG1

Paper: PMC6906712
